Paper: PMC11653620
Gene lists read by software from the paper's tables and supplementary files (Rummagene). Names were converted to human gene symbols, whatever the organism studied; row order is not kept.

Column: ADVS-11-2400660.nxml-Table_2-Antibody
Genes (12): AQP5, FTH1, GAPDH, GPX4, KEAP1, KRT14, KRT7, SLC12A2, SLC7A11, SMAD2, TFRC, THBS1
